Paper: PMC13799814
Source: Rummagene, which extracts columns of genes from supplementary tables. Genes are given as human symbols even where the study used another organism, and not in the table's order.

Column: v1.xml-Table_3-Gene
Genes (11): AKR1C1, FTL, GCLC, GCLM, HMOX1, NFE2L2, NQO1, OSGIN1, SLC7A11, SRXN1, TXNRD1
